Source: Rummagene, which extracts columns of genes from supplementary tables. Genes are given as human symbols even where the study used another organism, and not in the table's order.

Genes (5): RPS13, RPS16, RPS17, RPS18, RPS20
Column: jz4c01537_si_001.pdf-0-S2

Paper: PMC11299174
